Gene lists read by software from the paper's tables and supplementary files (Rummagene). Names were converted to human gene symbols, whatever the organism studied; row order is not kept.

Genes (11): C6orf47 F9 BAG6 HMX1 WHR1 RLN2 CLIC1 GPANK1 PRB3 F8 MSH5
Column: 41598_2022_15010_MOESM1_ESM.docx-0-ID_pool; 41598_2022_15010_MOESM1_ESM.docx-1-Samples
Caption: for molecular analyses had an average parasite burden of between 3.0 and 6.3 (Table **S1**)  Supplementary Information

Paper: PMC9246949
